Paper: PMC2655274
Gene lists read by software from the paper's tables and supplementary files (Rummagene). Names were converted to human gene symbols, whatever the organism studied; row order is not kept.

Column: 1479-5876-7-12-S2.xls-Sheet2-Unnamed_3
Caption: transcription profiles upon TGFβ stimulation would be quite diversified in different tissues and species [17,19-**2**]  Additional File 2Complete TGFβ-responsive gene set in glial tumors in the Freije dataset  Click here for file
Genes (59): ACKR3 ACTN1 ADGRG1 ALDH3B1 B4GALT1 BMP1 BMPR2 CALD1 CD59 CDKN1A CDKN2B COL1A2 COL4A1 COL6A1 DLC1 DUSP1 ENPP2 EXT1 F3 FHL2 FN1 FOS FOSB GADD45B ID3 IER3 IFIT1 IL1RAP ITGA3 ITGB1 ITGB2 ITGB5 LAMB1 LTBP2 LUM MMP1 MYC NCF4 NET1 PDGFA PDGFB PDGFRA PMEPA1 PPL PTPRB RDH10 SCD SERPINE1 SERPINE2 SKIL SLC29A1 SPOCK1 TGFB2 TGM2 THBS1 TNC TSC22D1 VCAN ZYX

Column: 1479-5876-7-12.nxml--Unnamed_1
Caption: 0.001, including 1386 that had a fold change larger than 1.7. This set represented 98**2**  The Expression of TGFβ downstream targets between the weak and strong TGFβ response groups in GlioblastomasGene SymbolCOL1A1COL1A2COL3A1COL4A1COL4A2COL5A1COL5A2COL6A1COL6A2COL8A1FN1SERPINE1TGIFTHBS1TIMP1VEGF
Genes (15): COL1A1 COL1A2 COL3A1 COL4A1 COL4A2 COL5A1 COL5A2 COL6A1 COL6A2 COL8A1 FN1 SERPINE1 THBS1 TIMP1 VEGFA
